Paper: PMC6756218
Source: Rummagene, which extracts columns of genes from supplementary tables. Genes are given as human symbols even where the study used another organism, and not in the table's order.

Column: 41375_2019_465_MOESM9_ESM.xlsx-Blad1-Kim_Core__Module
Caption: [13] was not linked to the pluripotency network (Supplementary Fig. 4A and Supplementary Data **8**)  Supplementary Data 8
Genes (74): AGTRAP, LRRC2, SPRY2, FBXO15, CD38, TPD52, RBM14, ASXL1, POU5F1, CAMK2N1, ZFP42, CBX7, EVX1, NANOG, GJA1, RHOF, PHC1, ITGA9, IFITM2, MSH6, ZIC5, RBBP5, CRIPTO, KLF2, NODAL, COBL, TCEA3, ZIC2, LEFTY2, CRMP1, PPP1R15B, RPS19, TBC1D13, MLLT6, FN1, MAP4K4, CMKLR2, KIFC3, CASQ2, SOCS2, DYRK3, NFKBIA, PIPOX, SOX2, CBX1, PGAP6, DST, TBL1XR1, RARG, SULF2, SOX13, JAM2, SOCS3, LRIF1, SLC20A1, UPP1, PLSCR1, MYCN, DLL1, ANP32A, HOXB13, MYBL2, GJB3, REST, KLF9, TRIM25, CHD9, GPA33, IL6ST, TCF3, UCK2, TRIB3, ZFP36L1, SFRP1

Column: 41375_2019_465_MOESM9_ESM.xlsx-Blad1-Kim_PrC__Module
Caption: [13] was not linked to the pluripotency network (Supplementary Fig. 4A and Supplementary Data **8**)  Supplementary Data 8
Genes (446): PLXNC1, CDKN2C, GRID1, RAB20, LRFN5, PTPRT, HSPA1B, FFAR4, FGF5, DKK2, BCL11A, CDH8, PAX1, HOXA13, CRHR1, HOXA10, FZD2, HOXD11, BCAN, STXBP6, VGLL2, DLX1, HPCAL4, NEUROD2, GSX1, SOX21, ADAMTS1, ZAR1, GRM6, HAPLN4, HOXB2, HOXB1, POU3F3, NRN1, PRKAG2, WRAP73, CBLN2, CHRM4, GADD45G, EFHD1, GATA6, ADAMTS5, PINX1, TMEFF2, NFATC1, SIX2, ADRB1, POU4F3, IRF5, PHOX2B, CCND2, DLL4, FGFR3, NFIX, TBX15, NRP1, WNT1, RTN4RL1, WNT2B, GNAL, SEMA6A, MSX2, FOXF2, FZD8, NTN1, CDK14, NAE1, VSX1, BARX2, FOXQ1, MSX1, TLX1, ADM, WNT5A, NRP2, CDH2, LHX5, KCNK12, HMX2, SOX3, HOXD8, ADGRA2, UBE2J1, ZIC4, MTO1, SLC30A3, NR2E1, WNT3, NEUROG1, NEFL, BMP4, FLT4, MYC, UNC5B, SLC16A2, LMX1B, FBN2, HOXC8, SHH, HMX1, PTGER4, PKP1, TBX4, HOXB5, JUN, EPAS1, GSC, POU3F4, PITX2, MDGA2, DLX2, PTPRU, DIO3, SRD5A2, CNR1, GBF1, NTRK3, TRPC5, HS3ST1, FOXD4, EVX1, OSR2, FEV, HAND1, HS3ST3B1, EFNB2, PAX2, DMRT2, CCBE1, ZFPM1, EPHA5, OVOL1, SLIT2, EBF2, LRRN1, TOX, GRIN2A, EOMES, BMP6, ASB3, GRIK2, COLEC12, DUSP9, AR, AATF, LHX2, ZEB2, ASCL1, COL12A1, PAX5, CHST8, RTN4RL2, BARX1, SLITRK5, VAX1, HSPA1L, LRP8, PAX3, HOXA1, GPR50, CXXC4, SIX3, EN2, FOXL2, EPHA7, GFRA1, CEBPA, DACH1, BUB3, EN1, INSM1, CPNE7, BHLHE22, CYP24A1, CLSTN1, HOXB4, GRM8, RGS20, LHX6, TBX5, LRBA, ADCY8, LRAT, HOXC12, IGDCC3, GDF7, ST8SIA2, HSF4, ZNRF4, LSM2, IL15RA, LHX9, LMO1, FBN1, CDH22, HOXA6, NR2F2, POU4F2, SHC3, GFRA2, OLIG3, SSTR1, DLX3, UCN, MAFB, KCNC4, FGF9, FOXD1, OTP, IRS4, IGFBP5, GAD2, ATOH8, MEIS1, RELN, FLI1, NKX2-3, PPP1R14C, ADRA2B, ONECUT2, EFNA5, LRRTM1, PROX1, SLITRK4, TCF21, NKX2-1, LEF1, SIM1, ALOXE3, PODXL, ALX4, CD14, SLC32A1, NTF3, ATOH1, HTR1B, ST8SIA3, PAQR9, BHLHE41, ARHGAP20, SPON1, CDH13, PCDH8, ID3, PAX8, HES7, RAX, ARG2, ZC3HAV1, ATF3, COL27A1, LOXL3, SOX18, SIDT1, HOXB8, THBD, TNXB, BMP7, RASGRF1, NKX2-5, CDK5R2, HOXD12, HOXD10, CYP27B1, HOXA11, COL4A2, ALDH1A2, FRZB, GATA3, TBX3, DPF3, HOXA3, ADRA1D, HOXC9, IRX5, GALNT17, POU4F1, IRX3, OSR1, DLX4, TBR1, IRX2, FOXA1, TBX20, HSPA1A, MNX1, IRX1, SOX9, CRABP1, FOXA2, TDRD6, PCDH1, DLL1, PCDHGC3, MAB21L1, SSTR4, CREB1, TBX2, HOXD9, EGR2, NKX6-1, PHLDA2, CBX4, TRHDE, SMARCA2, GDNF, GHSR, IRF2, PDGFRA, CDX2, FOXE1, GBX2, TLX3, RYR2, FOXC1, PTGR3, CCR9, HEY2, CNTNAP1, GATA4, POU3F2, KCNA1, SCARF2, CXCL12, CNIH3, DRD4, ISL2, PCDH10, NPTX1, HOXB7, PITX3, CBX8, GABRA1, AVPR1A, CDKN1C, FOXC2, DGAT2, ALX3, HMGA2, LMBRD1, CYP1B1, CPEB2, SLC23A3, PDX1, NETO1, NEUROG3, CXCR4, HTR6, SFXN3, PAX6, BHLHE23, PHPT1, DMRT3, TACSTD2, CALN1, PAX7, CAV1, DGAT1, NOL3, GATA5, HTR1A, HOXB3, CDH4, HOXC6, PRDM16, SERPINE2, KCNA6, OLIG2, UNC5D, COL19A1, BACH2, SEMA6D, STIL, WT1, REM1, GDF6, NEUROG2, MFSD2A, ADAMTS19, TLX2, KIRREL3, NKX3-2, ZFPM2, UNC5C, HOXB6, PITX1, PANK4, OTX1, COL4A1, FOXP2, HOXB13, NPAS2, VAX2, PPM1L, CYP26A1, NHLH2, SIX1, SFRP5, HOXD13, GPR150, HES5, VSX2, CHST2, PRDM8, ADRA1A, TNFAIP2, PFDN4, GAB1, HOXA4, TIAM2, PCDH7, NKX6-2, HOXA5, NEFM, SHOX2, WNT16, CDH11, COMP, COL2A1, PCDH18, CORIN, LMX1A, IGF2, OLIG1, DMRTA1, ZIC1, HOXA2, NKX2-2, FLT3, CNTFR, FLRT2, RNF150, HOXC10, TWIST2, NOL4, FLT1, ONECUT1, SIX6, RSRC1, FGF8, EGR3, FGF3, MAB21L2, SLITRK3, FZD1, OCLN

Column: 41375_2019_465_MOESM9_ESM.xlsx-Blad1-Kim_Myc__Module
Caption: [13] was not linked to the pluripotency network (Supplementary Fig. 4A and Supplementary Data **8**)  Supplementary Data 8
Genes (352): MCM6, RCC1, XRN2, RAD50, ADSL, TNPO3, RPL28, FN1, PAICS, RPL35A, TBC1D17, ELK4, EIF4A2, SLC3A2, PLOD3, COX8A, DNAJB4, FNBP4, RPS25, MCM5, TACC3, STC2, ATP5MC2, MRPL18, UBQLN4, RPS19, ZGPAT, RPL14, RPS3, SLC9A8, DERL2, GAR1, LRRC40, MRPL49, GNAS, BIRC2, PFN1, KCTD9, SRSF1, DDX5, CHCHD1, CBX5, RPS27A, ANP32B, HSPE1, SEH1L, SNX5, ATP5IF1, NMD3, NUTF2, ADHFE1, MRPS30, PLA2G6, CLNS1A, SLC7A6, TM9SF4, CCT3, RPL32, MUS81, EPRS1, AEN, HMMR, GMPS, PSME3, SNRPA, NDUFS6, GTF3C4, TOMM20, MMAA, TCEA1, ATAD2, POGLUT2, EEF1B2, MAP3K12, NDOR1, RCC1L, ATF7, MRPS28, PPCS, UBE2I, RDH10, ZDHHC16, DNAJC8, ATP6V1F, NFYC, TOPORS, RAB25, GNPAT, ATIC, NUP50, HNRNPA2B1, ZNHIT1, MRPL36, NACA, CCT7, NOLC1, ATF4, ARV1, XPO5, JMJD6, CBX3, QTRT2, RPS27L, CSTF1, RPL18, DDX31, RANBP2, DARS1, SESN2, RRM2, SS18, RBKS, ATP5F1C, MANF, NFKBIL1, DYNC2I2, INCENP, RAB34, MSH4, KLF16, IPO7, SNRPE, CCND1, LMLN, MAN1B1, HDLBP, NFE2L1, TIMM9, FCHSD2, DBR1, OSGEP, LUC7L, PLK4, HNRNPH1, DPH3, MRPL17, MCM4, DCAF11, TRAPPC6B, PPAN, PNPLA2, ESPL1, SLBP, TUBA3C, CDK4, PMF1, RPS24, PRPF19, EBNA1BP2, COX5A, LSM2, HELLS, SLC16A1, SLC5A5, CNOT4, TOE1, RANBP1, ZCCHC7, CRAT, CSDE1, ZMYND12, PCBP1, MRPL57, SF3A1, ALAD, DDX17, ARFRP1, MRPL50, PTPA, DDX54, SLC25A10, CDT1, FUBP1, PLIN3, CLPP, SLC33A1, BCLAF1, ATP5F1E, IP6K1, TNFAIP1, TAF12, DBT, TRMT2A, RPS11, EIF5A, HSD17B12, AASDHPPT, AGPAT5, MRPS12, RGS14, ADPGK, KIFC1, SCAMP4, MMP14, ARMC8, ZFP36L2, DTL, ZBTB37, NDUFS1, SOS1, MTHFD1, GDF9, TCP1, KIN, NVL, RRS1, CCNI, TRMT10A, PPID, NDUFA13, HMGA1, TRIM8, PASK, BABAM2, B3GNT7, POP7, PRPF38B, RNF4, RACK1, COG4, SP1, IARS1, SPHK2, DDB1, EXOSC1, PSAT1, TARBP2, KBTBD3, BRD8, AHI1, PRKAB1, NPM1, PIDD1, HSPD1, RAF1, LDHA, RTCA, MAT2B, PPP1R7, RPS14, EWSR1, ANAPC10, MTHFD1L, HNRNPR, RPL23A, CCT4, GTF2IRD2B, AMH, SUMF1, LMAN2, EEF2, CETN3, KIF20A, POLH, RPL37, EIF3B, PRDX1, NT5C3A, DLST, CFL1, CANX, ADH5, NUCLEOLIN, CACYBP, SOD1, PRKDC, ANKRD10, ABCE1, S100A13, AURKB, POLR3B, TRAPPC4, SLC6A9, MYO1G, FASTKD4, GMFB, TRIP13, RNMT, IFRD1, RLBP1, SNRPA1, CNIH4, NME1, RPL7, ELP1, CSNK2A1, SUZ12, AKT1S1, SUPV3L1, LRSAM1, STX12, UTP4, EIF2S2, SMARCAD1, IPMK, PPP1R15B, KCNK5, ST13, RPL3, ERH, EIF3A, LNPEP, SARS2, THRAP3, TRNT1, CCT8, JUNB, RPL23, PTBP1, BRIX1, SF3B3, VPS16, RPS12, MAF1, BLM, ZNHIT2, TIAL1, MUTYH, WEE1, SGO2, HSPA14, LAPTM4A, RPLP2, HNRNPM, BIVM, MRPL12, G3BP1, RPLP1, UNG, MIS12, LAMTOR2, DHX9, RNF41, NOP56, NEK8, IMP4, ILF3, PLEKHJ1, HNRNPA1, ENO3, TAF15, ABCB8, ATAD3A, EEF1A1, AMD1, SAMD10, PNN, RPS13, RAD1, SF3A2, AAAS, PIGW

Column: 41375_2019_465_MOESM9_ESM.xlsx-Blad1-Pratilas_MAPKoutput_NegativeFeedback
Caption: [13] was not linked to the pluripotency network (Supplementary Fig. 4A and Supplementary Data **8**)  Supplementary Data 8
Genes (47): SH2B3, FOS, FOSL1, ETV5, YRDC, PYCR3, DUSP4, TNC, IER3, PHLDA2, POLR1C, SPRED2, GTPBP4, DDX21, RRS1, SLC4A7, PLK3, TNFRSF12A, SPRY2, CXCL8, MYC, ARID5A, BYSL, GEMIN4, POLR3G, B4GALT6, EGR1, CCND1, ETV4, ELOVL6, GNL3, PPAT, PPAN, POLR1G, HMGA2, SPRY4, SLC1A5, DUSP6, CHSY1, WDR3, MAP2K3, ETV1, MAFF, BRIX1, NOP16, LIF, GPR3

Column: 41375_2019_465_MOESM9_ESM.xlsx-Blad1-Andersson_AFF1_ACT_top200_UP
Caption: [13] was not linked to the pluripotency network (Supplementary Fig. 4A and Supplementary Data **8**)  Supplementary Data 8
Genes (193): DCTD, INTS9, SPRED1, TMEM230, PDCD5, AIMP2, PFN1, CRLS1, APRT, PYCR3, LTV1, ALDOA, SRM, DESI1, MRPS12, PPARGC1B, EBNA1BP2, COTL1, EIF2B1, YIF1A, CIAPIN1, BABAM2, SRSF9, NT5DC3, SLC39A11, MTHFD1L, RAB5IF, LDHB, CREG1, NIBAN2, EIF3B, SURF1, MRPL1, CTU2, TRMT6, TOMM40, ATAD3A, DPH6, GPI, HIGD2A, AARSD1, CNPY2, ERCC2, VDAC1, TOMM22, CCDC124, PRELID1, TMEM160, PDSS1, IGF2BP1, RPL8, PSMD4, SPRY2, NTMT1, HNRNPAB, MLST8, MOCS2, VDAC3, PDXK, TOX, UBE2V1, MCU, NDUFAB1, NUDT5, KXD1, SMIM20, PCID2, NDUFS2, NHSL1, PREP, EIF4EBP1, TRIT1, RTCB, NDUFAF8, CDC123, LRSAM1, CYCS, PMVK, FAHD1, NDUFS8, FAM162A, EEF1AKMT2, JPT1, ETFB, B4GALT5, TUFM, MRPS34, JOSD2, PGAM1, NOL10, LYPLA2, EIF5A, MTCH2, ADSL, ENO1, MDH2, MRPL51, TNFSF9, PDLIM7, ADCK1, SEC11C, ADAM9, TRUB2, PSMB5, COPS7A, SLC1A3, PGLS, PIEZO1, TBL3, ABHD14A, GFUS, MRPS33, UBE2D4, EIF5B, PRMT7, APTX, NDUFS7, TNFRSF10D, WDR77, RRP12, OXA1L, PABPC4, TRMT61A, PDCD2L, ECHS1, SEC61A1, NAXE, CCDC85B, TIMM17A, SIGMAR1, UCHL3, HSPBP1, EIF5AL1, ADCY3, INTS11, DCPH1, MRPL12, EXOSC7, PPP1R3G, MRPL58, RMDN3, ATP5PD, PUS1, BPHL, RARS1, THOC5, MTX2, MRPS2, TIMMDC1, COPRS, NOPCHAP1, DDX56, FAM174C, PAK1IP1, DAP3, NDUFV1, SPRED2, NOP10, ATAD3B, C1QBP, MRPL23, GRPEL1, MPHOSPH6, NFKBIL1, HM13, IFRD2, PNO1, TMEM53, PES1, TKFC, PMPCA, BMP3, DNPH1, STRADA, COX5A, TXN2, ARHGAP32, ACY1, HDDC2, NDUFA9, ZPR1, NDUFAF1, GATD3, EIF3J, STOML2, PSMD12, BRD9, TPI1, COA8, TOMM6, ADAM15, SURF2, ALG1

Column: 41375_2019_465_MOESM9_ESM.xlsx-Blad1-Andersson_AFF1_ACT_top200_DN
Caption: [13] was not linked to the pluripotency network (Supplementary Fig. 4A and Supplementary Data **8**)  Supplementary Data 8
Genes (160): ELMOD3, QPRT, PPM1K, CBX7, EPM2AIP1, ZNF91, TMEM116, GPM6B, CERK, USP33, NHLRC2, GABRR2, ZBED1, TCAF2, CASD1, AKAP17A, SOS1, ATL1, ZNF329, ZBTB4, KLHL28, RRM2B, ARID4A, MARCHF8, MCM9, ANXA2R, CDK9, PTPN4, SPINK2, CCSAP, CCDC93, CHCHD7, C2orf68, INSIG1, WDR48, SHROOM3, KLC4, DCHS1, LRFN2, BRWD1, PCM1, PDE4DIP, OSBPL8, RALGPS2, MYB, GSTM5, AKAP9, TCTN2, FLT4, RB1CC1, TMEM220, ATG2B, ZNF699, RBL2, MAPK8, LRIG1, SESTD1, ELL3, ORAI3, CHST15, TRIM52, FAM193B, ARHGEF6, GPLD1, PNMA3, MPP7, MIGA1, ZSCAN18, HIP1R, GALNT7, CILK1, UNKL, ST3GAL1, ZC3H12B, SUPT3H, CCDC9B, ZSCAN22, CGGBP1, BAZ2A, TNIK, MYO18B, TEKTIP1, CHRNB1, SLC23A1, UBN2, ATP2B4, TCEANC, MAN2A2, ZNF577, ZIK1, RBM41, CRB2, ANKRA2, TMEM263, NT5C2, RICTOR, XRN1, BSDC1, ZNF486, TMSB15B, TRAPPC2, DCAF5, ST3GAL2, ARPP21, DIDO1, PBXIP1, OFD1, ATOSA, CEP104, ARVCF, KANSL1L, GOLGB1, TCP11L2, GRAP2, RUFY2, ZSCAN29, PHF8, TBC1D25, UBXN2B, SCAI, PLCL2, TNFRSF25, ZBTB18, LEF1, SAP30L, CALCOCO1, RCAN3, COQ10A, SANBR, NLRP6, CDC42BPG, SLC37A1, ANKRD49, APPL2, ABLIM1, GPRASP1, TTC14, TMEM121, GKAP1, ZFC3H1, RHPN1, SYNRG, SENP5, ZNF776, ZNF354B, ZNF836, CUL4B, PHIP, FMR1, DDR1, ZNF496, SSBP2, NFE2L3, ARMCX3, ZNRF2, KRABD2, MIA3, TUG1, ZNF620, BCR
